Paper: PMC4133248
Source: Rummagene, which extracts columns of genes from supplementary tables. Genes are given as human symbols even where the study used another organism, and not in the table's order.

Column: pone.0104858.s009.xlsx-Sheet1-Unnamed_1
Caption: DGRP set harbored a total of 10,916 variants (excluding intergenic SNPs) in these genes (**Table S9**)  Number of SNPs and human homologs of Drosophila DNA damage and repair genes.(XLSX)  Click here for additional data file
Genes (96): RBM17 BRCA2 DDB1 XRCC5 MMS19 SPO11 SMARCA5 NSMCE4A RAD51C RAD51 CRY1 SETMAR EXO1 POLD1 NSMCE1 LIG4 MSH2 MSH6 MLH1 TDP1 BLM POLQ TP53 ERCC2 NUDT18 UBE2A POLE3 SLX1A LIG1 NTHL1 RAD51D XRCC1 PMS2 NSMCE2 XPA POLG2 XPC RAD17 SPRTN PCNA TOP2A ATR APTX TOP3A GTF2H2 ERCC1 FANCI DCLRE1A RTEL1 TOPBP1 RAD1 SFXN1 RAD23A HUS1 CRY2 ERCC5 FANCD2 RAD50 CHEK1 REV3L XRCC6 RAD9A ATRX XRCC3 APEX1 MAD2L2 POLI WRN RAD54L MRE11 CHEK2 POLG POLD2 NBN RPA2 ERCC3 UBE2N OGG1 LIG3 REV1 GTF2H1 RPA1 XAB2 SMC6 POLH FEN1 RNF4 FANCL GTF2H3 CHAF1A POLE4 MUS81 UBE2V2 ATM TREX2 ERCC4
